Source: Rummagene, which extracts columns of genes from supplementary tables. Genes are given as human symbols even where the study used another organism, and not in the table's order.

Genes (5): GAPDH, IL6, INSL3, ITGB1, AR
Column: 12958_2022_Article_949.nxml--Primer_sequence
Caption: were collected. Then, protein concentrations were determined using BCA Assay kit (CWBIO). Concentrations of 15–**3**  Primary antibodies used in this studyβ-TubulinARCD29GFRA1INSL3

Paper: PMC9123792
